Gene lists read by software from the paper's tables and supplementary files (Rummagene). Names were converted to human gene symbols, whatever the organism studied; row order is not kept.

Genes (6): ZBTB16, MX1, PLSCR1, IFI44L, DDX60, USP18
Column: v1.xml-Table_1-Genes

Paper: PMC13729019
